Paper: PMC13645985
Source: Rummagene, which extracts columns of genes from supplementary tables. Genes are given as human symbols even where the study used another organism, and not in the table's order.

Column: v1.xml-Table_3-Gene
Genes (26): AKR1C1, CRYAB, CXCL8, ESR1, GJA1, HPGD, HSPB1, HSPB6, IL6, MED17, OXTR, PDE4A, PDE4B, PDE4C, PDE4D, PDE5A, PDE7A, PDE7B, PDE8A, PDE8B, PLCL1, PLCL2, PTGS1, PTGS2, SRD5A1, TRPV4
